Source: Rummagene, which extracts columns of genes from supplementary tables. Genes are given as human symbols even where the study used another organism, and not in the table's order.

Genes (8): MAP3K21, CEBPZ, DLK2, APOB, OR2L2, ZNF318, GREM2, ATP13A5
Column: main.nxml--Gene
Caption: only 1 (APOB p.Val853fs) followed the dominant inheritance pattern with the low LDL-C status (**Table 3**)  Rare Mutations That Segregate With Disease and Are Predicted to Have an Impact on the ProteinMAP3K21GREM2OR2L2APOBCEBPZATP13A5ZNF318DLK2

Paper: PMC8301695
